Paper: PMC8047442 (part 1 of 2)
Source: Rummagene, which extracts columns of genes from supplementary tables. Genes are given as human symbols even where the study used another organism, and not in the table's order.

Column: EMBJ-40-e105492-s006.xlsx-Proteins_excluded_from_PCA-Lead_gene_name
Caption: spectrometric analysis and quantification. Over 3,300 proteins were quantified in all three replicates (Dataset **EV1**)  Dataset EV1  Click here for additional data file
Genes (10): APOB, PRC1, TMEM94, H2AX, H4C1, H1-10, H2AC20, MACROH2A1, H1-2, H3C15

Column: EMBJ-40-e105492-s006.xlsx-Proteins_excluded_from_PCA-Gene_names
Caption: spectrometric analysis and quantification. Over 3,300 proteins were quantified in all three replicates (Dataset **EV1**)  Dataset EV1  Click here for additional data file
Genes (8): MACROH2A1, H4C1, APOB, TMEM94, PRC1, H1-10, H3C15, H1-2

Column: EMBJ-40-e105492-s003.xlsx-MR_plot_analysis-Gene_names
Caption: and HIV‐1‐infected samples, with 2,805 proteins common to all four sets (Fig 4A, Dataset **EV2**)  Dataset EV2  Click here for additional data file
Genes (1303): PIK3R1, SRP68, RAB5C, VPS53, ATP6V1B2, PNP, YTHDC2, FNTA, PPIB, NIBAN1, CYFIP2, CLIC4, VAPA, ADD1, STAT2, RNH1, EFTUD2, PTBP1, ABCC4, PSPH, XPO7, PTPRK, SUPT16H, SLC25A3, PSMD3, NOTCH2, PMPCB, DYNC1I2, DSTN, ITGB1, GNE, CYFIP1, ARPC3, MINK1, ACTL6A, CD2, LMAN1, FKBP1A, NT5C, NEDD4, ESD, PSMG2, STMN1, CSNK2A2, MAPRE2, PARVG, RRAS2, FHOD1, SEC24C, MAPK1, SH3BGRL3, PPP2CA, QDPR, PRPSAP1, PELI2, IAH1, PPP6C, VTA1, AP2A1, LAP3, TOM1, DNM1L, LARP4B, RHEB, RALA, LAIR1, PPM1H, FABP5, PTPN6, EIF2B4, PPIA, CUL2, ZZEF1, TTLL12, IQGAP2, FEN1, CD81, C12orf57, TPD52, TRAPPC4, SNX17, FAM234A, DOCK7, STOML2, PPIH, UFL1, GRK6, PFKL, HNRNPA2B1, TMEM33, TUBA1C, FTO, ENPP1, HSP90AB1, PXK, LASP1, SLC19A2, HNRNPF, ERO1A, USP9X, POMP, ADD2, SYNCRIP, ABCF3, SORD, CTSC, ALDH9A1, ITGAL, TNFAIP3, DOCK2, NSFL1C, MITD1, TFRC, OLA1, BLVRB, PSMC2, OPLAH, RNPEP, TNPO3, SLAMF6, LARP1, ARRDC1, RAB14, RBM4, SLC29A1, SCAMP3, PGLS, P4HB, FARSA, STXBP2, CAPG, SUB1, WASF2, CD3E, ACTR10, AGO2, VAT1, FRYL, SHCBP1, ADSS2, PLK1, ITK, CBLB, PIP4K2B, LETM1, ATP6V0D1, EDC4, WARS1, SOD1, RAB1A, CDK6, SLC44A2, DHCR7, RALGAPB, EPHX2, SRM, MYO1C, TSPAN7, THOC6, HSPA5, NCAPD2, SCYL1, ELP1, HNRNPH1, LDHB, NDRG3, SEC23B, QNG1, MYO18A, IARS2, HADHA, DDB1, RAB2A, DPH5, HCLS1, PRKRA, HLA-C, INSR, RABGGTA, DEF6, LIG1, PGM1, CIAPIN1, DHX29, UTRN, ABCC1, PSMD11, CYB5B, RBM14, IDH1, SLC30A1, MYO1B, DNAJC5, TBCD, HMGA1, SRP14, EEF1E1, BYSL, PALD1, TRAPPC9, ADD3, ADAM10, ACTG1, PSMD4, SORT1, SIT1, ARHGDIB, ETF1, UNC45A, SPN, RACK1, SLC25A5, CAPZA1, DGKZ, SLC2A1, CAPN5, NUP54, RICTOR, TBC1D10A, RAN, FHIP2A, TSPAN15, CLDND1, UBLCP1, NUP188, TMPO, TLNRD1, ATP2A3, TJP2, ACBD3, PLIN3, ADSL, WASHC5, HARS1, SKAP1, RPL28, PTK7, MCM6, G6PD, STK4, ANAPC7, EIF3G, PEBP1, SF3A3, KTI12, GPS1, RPS10, EIF3B, DNAJA2, CD48, TUBB, PHB2, TRA2B, AEBP1, DDX42, SLC6A6, GAS7, DDX21, CSNK1A1, HBS1L, PFAS, ALDOC, HSPD1, HDGF, SLC5A6, TMEM106B, TTI1, SH2D1A, KCNAB2, SERINC5, CTDSP1, UBE2L3, TSN, ATP2B4, DENR, ARHGAP17, ATP6V0A2, AHCY, PRPSAP2, CLIC1, TUBB4B, VPS4A, PIP4K2A, TIPRL, HDAC6, GRHPR, EFHD2, UBA1, EIF2S2, EPHA3, CAPN1, PELP1, NIF3L1, CYRIB, PIK3C2B, CHMP7, TALDO1, CFL1, NUTF2, TARBP1, PPP2R5E, SLC16A1, RDH11, PSME1, FOCAD, WASF3, EFR3A, RPL19, PFKP, CDC27, SLC26A2, PRKCD, TXNRD1, PTPRCAP, PLEKHA2, PLCD1, SMARCB1, PPP2R1A, CDC37, CBFB, PLEKHA7, MPP7, HLA-G, CLCN3, RHOG, RNASEH2B, ARHGAP9, CARM1, TBK1, SEC24B, PABPC4, ANXA7, CIB1, PRKAR1A, KPNB1, IDE, ECPAS, SERPINH1, PSD4, PAFAH1B3, REPS1, NHERF1, RPL3, DNM2, VASP, PSMC4, PA2G4, AKT1, GSTP1, BDH2, SNRPB, DPP3, PITPNB, IGF2R, DDX17, GANAB, SMC4, UBA2, TPP2, PSMC6, CSE1L, LTA4H, ITGB2, ARAP1, UPF2, ELAVL1, RPS24, TYK2, STX4, HNRNPU, ARHGEF1, MPZL1, GSS, NAE1, CDC42, ATP2A2, AP1M1, SFXN1, RPS17, RPS6, AIMP2, SLC7A5, ELP2, HAGH, SMARCD2, SPTLC2, RP2, CEP97, STRAP, STAT1, RAB21, UQCRC2, RARS1, PLXNA1, TSPAN14, ACP1, ACTB, MYO1D, TRRAP, BID, TBC1D24, PDCD4, ARHGAP1, ARHGAP15, FKBP3, STK39, UBXN6, MTMR6, CAPZA2, DNAJC2, ATAD3A, CALR, KARS1, RPS19, NDRG1, DPYSL2, NCOR2, LRRFIP2, PRPF8, CRYZ, SLC3A2, CCT2, NEK7, RAP2B, PIN1, EIF4A2, RIPOR1, ANXA5, ANO6, EPB41, NAA25, RAB11B, COPA, EHD4, RRAGA, CYTH1, SMC3, NCSTN, SLC4A7, ABHD14B, LRPPRC, GSK3B, FKBP4, MATR3, EPHX1, PSMD6, DBN1, CANX, STK24, VAMP5, PARP1, PPAT, PSMA1, ATP1A3, SLC12A7, MAPRE1, NPLOC4, TLN1, GMPR2, CORO7, CALU, VDAC1, SRP72, PRMT5, GRB2, ELOB, EIF3D, PRKAG1, WDR36, RFC5, CCT5, THEMIS, PCBP1, NAPG, LRRC57, PPP1R7, ITGAV, VPS36, CCT6A, IDI1, RO60, PLEKHO2, ACTR1A, EPHB2, GSTM3, ANLN, LPP, PRDX2, EXOC2, COPB2, CD47, CD1D, PSMD2, GLIPR2, LIMA1, CLNS1A, TRIP13, TPI1, MAD2L1, HSPA4L, VCP, SERINC3, AGAP2, RPS7, GORASP2, WDR54, EPRS1, MDH1, CNN2, RAB10, FAH, TM9SF3, DNPEP, GSTM1, RAP1GDS1, PREB, NUDT1, SAAL1, CYB5R3, TXNDC17, IPO5, TTC1, UBXN1, PACSIN2, DPH2, ARHGEF6, ARIH1, EXOC5, FDFT1, RAC1, GNAI3, RPL12, BRIX1, SLC4A2, DRG1, ACAT1, CCT8, FDPS, BCCIP, THUMPD3, TBCA, EIF4A1, METAP1, ITGA5, PSMA3, EMB, SMAD2, CACYBP, PSMA2, RPS16, GLOD4, ACADVL, ARHGEF2, RPS6KA1, HAT1, PDCD6, ATP6V0A1, HSP90B1, ARPC5, AKR1A1, VAV3, SHOC2, GNPNAT1, GSR, PLAA, USO1, ADK, MCM5, MSN, LRSAM1, ARAP2, VARS1, NIBAN2, GLG1, RPS15A, ERVH48-1, ABRACL, DHX15, POLR2B, GAPDH, ANXA4, CTSG, YWHAG, COMT, SRP54, APRT, ARL2, POLR1C, ANXA11, CLPTM1L, CPD, ITGA4, TARS1, ENO1, ZDHHC5, PDCD10, NME2, NOTCH1, TRAT1, GIT2, RRP12, ADA, GFPT1, RUVBL1, UBE2V2, RPL32, PSMC1, PARP10, HSD17B4, ACACA, PSMB8, COPB1, SGTA, CSTB, ARFGAP3, GFUS, SKP1, ALDH16A1, COPS4, DCTN1, SF3A1, CERT1, RRM1, PREP, GOLT1B, EMC1, JAM3, ATIC, NRDC, STIP1, NAA15, BAG2, ELMO1, PGK1, MACF1, PPM1F, BLMH, AIMP1, CPNE3, TBCE, PITHD1, AURKB, PELO, RPL23A, PRKD2, RPL23, CTNNB1, TTC5, OAS2, PLS1, MFGE8, RPLP0, IARS1, ERBIN, YARS1, COTL1, PRDX4, PGAM1, DBNL, PM20D2, NARS1, USP39, RPL13, DOCK11, AASDHPPT, RPS13, CSNK2B, NOP58, PRKAR2A, EXOC3, HERC4, SH3GLB2, SLC16A3, GNB2, DNAJC10, CDK5, LRRC8A, PI4KA, NOP56, ERCC6L, SMC2, PDIA6, LRRC1, EVL, DUT, DRG2, INTS7, PRKACB, PTPA, RAP2C, HLA-A, PCMT1, PDS5B, VPS13C, ARPC2, CSRP1, SLC16A7, CLUH, PTPRA, ECHS1, DIMT1, MPP1, GTF3C3, ESYT2, HGH1, DHRS7, DYNLL1, FAM91A1, TBC1D10C, ZC3HAV1L, SF3B1, RPL11, XRCC6, PRKCQ, FYN, RHOF, APEH, SEPHS1, GYS1, THY1, TKT, CNIH4, CXCR4, XPR1, SNRPA1, ACLY, ATP11B, SEC13, RPS9, LRRC59, CARS1, EIF4A3, KIF14, PPP5C, TUBB8, FMNL2, SLC1A4, LCK, FNBP1, TCP1, ACTBL2, WASHC4, CDK1, NASP, PDZD11, MLEC, EIF4G2, M6PR, SLC38A1, SACM1L, LIMS1, PRPS2, PGRMC1, SEC23A, GNG2, FLNA, CCDC88A, RPN1, CD99, PCBP2, DCUN1D3, ACO1, EIF3A, SELL, PSMA6, PTPRF, PIK3CA, EZR, DCPS, PAFAH1B1, TUBA4A, DLG1, AARS1, IRF3, PSMF1, ANP32B, DCTD, CAB39, KIF15, EHD1, GLO1, EIF3L, HTT, XYLB, PSMC3, SNRPE, MVD, LARS1, HDHD5, SLC12A2, VPS35, ERGIC1, SNX2, FCHO1, TWF2, IQGAP1, DNPH1, SSRP1, LYPLA2, RANBP1, CUL4A, SBF1, PDIA3, PGRMC2, ANXA2, CASP3, TPD52L2, PSAT1, ATP5F1B, HLA-B, CD55, IPO4, GNAQ, HSPH1, PPP1CA, AGL, IPO9, TAOK1, TECR, KHDRBS1, ACSL4, NCKAP1L, PAICS, RPIA, CNP, RTRAF, UBR4, MBOAT7, SEC23IP, HSPA8, GNG10, PSME2, ABCE1, NCK1, PAFAH1B2, ABI1, RPS2, DCTN2, ACTN4, BRAT1, PPA1, CIP2A, SRPRB, RAP1A, BCAT1, CXADR, CD28, ASS1, SLC7A1, CAPN7, POLD1, MYH9, PTPRC, ATP6V1C1, LSM2, RHOA, ACTN1, DAAM1, STIM1, OXCT1, CCT3, UBE2V1, STAM, SLA2, LIG3, NONO, TUBA1A, TAGLN2, VPS39, EEF1D, ARPC4, ACOT7, LDHA, ALYREF, RPA1, KIF11, NAMPT, PRDX1, SRI, TUBB2A, PECAM1, RPL22, ATP1A1, WDR82, RAP1B, NTMT1, HNRNPL, OPA1, AKR1B1, USP47, ITGB3, SSR3, WDR1, TNPO1, CCT4, HDLBP, ROCK1, HK2, COX5A, SELPLG, GYPC, VAC14, COPS3, DDAH2, RPS5, ATXN10, SNX1, CUTA, PRPS1, PSMG4, FMNL1, CORO1A, LLGL1, IFIT1, SPTBN1, IPO11, PUF60, SF3B3, BANF1, PSMD13, THOC3, HYOU1, LSS, BCR, MYG1, TOMM34, PEF1, GCN1, ACAT2, PARK7, FAHD2A, MTCH2, MYBBP1A, UPF1, PSMB2, LCP2, DDX6, PSMA7, SSB, GGH, NHERF2, SPTAN1, XRN2, XRN1, LZTFL1, XPNPEP1, PLCG2, EEF1B2, PSMB4, CD5, HSPA4, GNAI2, ZC3H15, RBM39, ABTB3, EIF3K, MOV10, FYB1, DARS1, RAB23, TUBA1B, HSPBP1, SCFD1, G3BP2, SCRN1, UBE2I, ARRB2, RABGAP1, CIT, HECTD3, NUDT5, C2CD5, HINT1, TM9SF4, DPYD, NAP1L4, MCM2, HPRT1, ARPC1B, ARHGEF7, SLC43A1, VDAC2, PRRC1, SLC29A2, AP1S1, PGM2L1, DDX3X, RPS18, CRLF3, IMMT, CORO1C, PGD, SPC25, VCL, TKFC, UGGT1, TBCB, NUP88, GNPDA1, PLCL2, MAP2K2, LNPEP, SAMD9, DNMT1, RPL5, HNRNPM, QSOX2, MIF, UBA6, TELO2, PAK2, PLCB3, HDDC2, TMX2, USP24, SERPINB8, ANP32A, CAD, PRKCSH, RAB7A, PDIA4, BOLA2, ATP1B3, FLNB, TOP1, HSPA9, RPS4Y1, MAP4K4, GMPPB, PRKAR2B, NPEPPS, TPM3, SNX3, RAB35, PSMA4, RPN2, TAOK3, ZDHHC18, HYCC2, MCM3, NT5E, MBLAC2, NNT, QTRT2, CCM2, ABCF1, GEMIN4, POLR3A, ICAM1, AKR7A2, RPTOR, GAS2, CTPS1, PSMB5, COPS6, SLC38A5, CC2D1A, PPP2R2A, EEF1G, RSU1, GDI2, HSP90AA1, MAGED2, CLTA, PRDX6, AACS, GRAP2, OVCA2, GART, ARL6IP5, H4C1, EIF2A, SLC1A5, MYH10, PPP1CB, CHUK, DDOST, DIP2B, RSL1D1, PSMA5, TYMS, MMS19, BLVRA, EIF1AY, ANXA1, ABHD17B, ATXN2L, AP2B1, COPS5, NAPA, PSMD5, PSMB1, NTPCR, CD59, GOT1, SLC19A1, RASA2, POLE3, GNA13, PICALM, RPSA, SLC39A10, EIF3E, PKM, ADCY7, ZAP70, FH, ACTR3, ARHGAP4, NPTN, GEMIN5, RAB8A, GNAS, COPG1, PTPRS, MCM4, NF2, USP7, MTHFD1, ELP4, ELOC, PRPF6, ACAA1, FASN, EEF2, NSF, DDX50, EXOC1, YWHAE, CAPZB, DDX39B, EPB41L2, MYO1G, PDLIM1, ICAM3, TBC1D5, ANXA6, CAP1, TUBGCP2, PRKCA, UROD, YWHAH, MVB12A, GSTM2, ARAF, ACSL3, CD1B, TMOD3, FIBP, ABR, HNRNPC, ACTR2, HSD17B12, DHX16, RUVBL2, DIP2A, PIP5K1A, PDXP, SHKBP1, GSTO1, UGP2, GDI1, PSMD1, MPP2, MYL6, AP2S1, RAB6A, JAK1, CD3G, ESYT1, PPP1R12C, SPCS2, CENPV, PGP, GNB4, ATRN, SET, RPL27, LRRC8C, ATP11C, HUWE1, CTH, BSG, MTMR1, CHD4, KRAS, PHGDH, ATG4B, SRGAP2, MTOR, PNPO, SNRPF, MYL6B, CAPNS1, DIAPH1, CCNY, SAE1, SND1, GRK5, PPM1B, GPI, TK1, ERP29, CD4, LRBA, MZB1, RPS3, GNB1, DDX1, SLK, GMPPA, ATL3, APBB1IP, CNNM4, PSEN1, TPM4, CCT7, DNAJC9, SH3KBP1, STT3B, NUBP2, AKT2, IGSF3, RAD23B, PABPC1, DOCK10, UBFD1, GLRX3, CAND1, NEU3, PRKCB, TBL1XR1, EXOC4, FAS, PSMB7, RPA2, VAV1, GRWD1, ABCD3, ARFGAP2, STXBP3, PFN1, MAP2K1, CLASP2, RAB8B, ATP5F1A, RPL13A, IPO7, RASA3, CTSD, UBR2, ANKRD28, ATP2B1, NUCLEOLIN, TRIM25, MAT2B, GMIP, IMPDH2, BPNT1, UBE4B, TRIP12, CDK5RAP3, CTNNA1, EVI2B, ALDOA, CNDP2, YWHAB, RALY, ENOPH1, FERMT3, CARMIL2, ERAP1, ATP6V1A, BAG6, BROX, PLCG1, RPL10A, FARSB, AAK1, SH3GL1, YES1, SLC26A6, PKN1, SLC39A14, NRAS, CKAP5, PSMD8, ROCK2, TMED10, SLC16A10, LAMP1, TRIM28, EIF4H, ENO2, LPXN, KCTD10, SCARB2, RFTN1, RPS11, YWHAZ, TXNDC5, RDX, NIPSNAP1

Column: EMBJ-40-e105492-s003.xlsx-Exclude_list_for_PCA-Gene_names
Caption: and HIV‐1‐infected samples, with 2,805 proteins common to all four sets (Fig 4A, Dataset **EV2**)  Dataset EV2  Click here for additional data file
Genes (55): ASH2L, VAV1, H2AC21, COMMD10, TPM3, JAM3, SART3, CAMKV, NAA40, VIRMA, STX8, MACROH2A1, PLCG2, FGFBP3, ANKZF1, COTL1, LUC7L3, H1-2, GALNT7, ACTC1, GLIPR1, ASAH1, H4C1, IKZF1, CLIC4, TPM4, CNN2, SAC3D1, MYO1D, KIRREL2, SPG21, SETD7, EPHA3, GTF2I, TAGLN2, CHLSN, DCK, MED17, H1-0, PCOLCE2, MECP2, MYO1G, SMC5, SLC25A24, SARS2, KIF4A, MYH10, NAB2, ABTB3, H1-5, LIG3, CORO1A, H3C15, H1-10, U2SURP

Column: EMBJ-40-e105492-s007.xlsx-Neighbourhood_analysis-Unnamed_1; EMBJ-40-e105492-s007.xlsx-Neighbourhood_calculator-Unnamed_10; EMBJ-40-e105492-s007.xlsx-Neighbourhood_calculator-Unnamed_12
Caption: proteins with similar profiles, we then built a “neighbourhood network predictor” (NNP; see Table **EV1**)  Table EV1  Click here for additional data file
Genes (17): SDCBP, RHOH, SH3KBP1, SERINC5, ANXA11, PLEKHB2, VPS37B, CHMP1B, PDCD6IP, CRK, CBL, PIK3R1, VPS28, SLA, SCAMP1, CLTC, CLTA

Column: EMBJ-40-e105492-s007.xlsx-Neighbourhood_calculator-Unnamed_1
Caption: proteins with similar profiles, we then built a “neighbourhood network predictor” (NNP; see Table **EV1**)  Table EV1  Click here for additional data file
Genes (76): TEC, HP1BP3, PDCD6, PI4K2A, SRSF2, PLEKHB2, CAPN7, UBASH3A, GALNT1, SV2A, SCAMP1, SLC35E1, PLSCR3, PNMA2, DIP2A, PIK3R1, CD6, RIF1, SERINC5, PFN2, CHMP1B, SDCBP, PIK3CB, TRIO, ATP2C1, CD9, RPS6, SELL, SH3KBP1, TM9SF2, TMCO5A, M6PR, CLTC, GALNT2, RHOH, PPP2R2D, CD2AP, PDCD6IP, CLTA, DENND4C, VPS37B, HHIP, VPS45, TFRC, CHMP2A, ULK3, HVCN1, VTI1A, SCAMP2, TM9SF4, CLTB, RPS8, STX10, ELP4, CD63, CD5, CRK, SCAMP3, TM9SF3, TMEM106B, IST1, GLG1, CLCN3, MVB12B, PAIP1, AEBP1, BANF1, SLA, SRRM1, VPS28, EDC4, ANXA11, THOC2, TMEM165, DNAJC13, CBL

Column: EMBJ-40-e105492-s007.xlsx-Neighbourhood_calculator-Unnamed_2
Caption: proteins with similar profiles, we then built a “neighbourhood network predictor” (NNP; see Table **EV1**)  Table EV1  Click here for additional data file
Genes (74): LCP2, TSPAN7, C1orf21, SELL, NCOR2, TMSB4X, STX10, SDCBP, SCAMP1, GRAP, CD247, PPP1R16B, TMEM106B, TLN2, MAP4K4, PLEKHB2, PVR, GALNT1, SERINC3, DIP2A, MITD1, EXOC6B, VPS37B, OAS2, CBL, LNPEP, TSG101, CLTC, USP13, UBASH3A, TANC1, CD6, PDCD6IP, TRAF7, DIP2B, MINK1, PLCB2, NEO1, GRAP2, IGF2R, PIK3R1, ANXA11, ABI1, CD63, SLA, TNFRSF1A, SERINC5, CRK, NCK2, STX6, TSPAN5, PEF1, SRI, LMBRD2, CLTA, JAK2, ATP11B, RASSF7, ANKRD50, RHOH, IST1, SHC1, CD46, CHMP1B, GRB2, VPS28, RASGRP1, PLCG1, ILDR2, LY9, EFNB1, SH3KBP1, CRKL, ZFAND2B

Column: EMBJ-40-e105492-s007.xlsx-Neighbourhood_calculator-Unnamed_3
Caption: proteins with similar profiles, we then built a “neighbourhood network predictor” (NNP; see Table **EV1**)  Table EV1  Click here for additional data file
Genes (75): CRKL, MITD1, NCKAP1, CD3G, CD46, ILDR2, OSTF1, VPS37B, VPS28, SERINC5, SDCBP, TM9SF4, ANXA11, ABI2, ADD3, SIGIRR, RASSF7, TSG101, CLTC, SCAMP3, CLCN3, MVB12A, PDCD6, PLCG1, PNMA2, BROX, MVB12B, DOK1, SLA, TM9SF2, TSPAN5, CLTA, PDCD6IP, SCAMP1, CD99, STX16, PEF1, CBL, STX12, RALBP1, THOC1, JTB, APBB1IP, ITGB1BP1, ATP6V0A2, VTI1A, SH3KBP1, CD247, PLEKHB2, JOSD1, MAP2K3, PI4K2A, EFNB1, RECK, LAIR1, CD5, PIK3R1, CHMP1B, WASF3, LMBRD2, ATP2C1, PLSCR3, LNPEP, TLN2, SERINC3, CD63, SCAMP2, ATP11B, ARHGAP12, CRK, TAOK2, VAMP7, RHOH, CASKIN2, TSPAN7

Column: EMBJ-40-e105492-s007.xlsx-Neighbourhood_calculator-Unnamed_24; EMBJ-40-e105492-s007.xlsx-Neighbourhood_calculator-Unnamed_30
Caption: proteins with similar profiles, we then built a “neighbourhood network predictor” (NNP; see Table **EV1**)  Table EV1  Click here for additional data file
Genes (75): DIP2A, HVCN1, CD5, DENND4C, VPS37B, HP1BP3, ANXA11, SELL, PDCD6, RPS8, VTI1A, PNMA2, PPP2R2D, THOC2, PLSCR3, TM9SF4, SCAMP1, CRK, PLEKHB2, CLTA, PI4K2A, ELP4, EDC4, GLG1, GALNT1, TEC, ULK3, SCAMP3, PIK3R1, CD9, RIF1, CLCN3, CLTB, TFRC, SRSF2, MVB12B, SLC35E1, PDCD6IP, TRIO, TMEM106B, CD2AP, SDCBP, PIK3CB, GALNT2, STX10, SCAMP2, TMCO5A, CLTC, VPS45, PFN2, SH3KBP1, SLA, CHMP2A, M6PR, TM9SF2, CAPN7, HHIP, BANF1, TMEM165, RPS6, ATP2C1, TM9SF3, CBL, CD6, SRRM1, AEBP1, UBASH3A, RHOH, PAIP1, SERINC5, DNAJC13, SV2A, CHMP1B, IST1, VPS28

Column: EMBJ-40-e105492-s007.xlsx-Neighbourhood_calculator-Unnamed_25; EMBJ-40-e105492-s007.xlsx-Neighbourhood_calculator-Unnamed_31
Caption: proteins with similar profiles, we then built a “neighbourhood network predictor” (NNP; see Table **EV1**)  Table EV1  Click here for additional data file
Genes (48): DIP2B, LMBRD2, MITD1, PVR, EXOC6B, JAK2, NEO1, ILDR2, CRKL, CD247, TANC1, LY9, STX6, NCOR2, GRAP2, MAP4K4, TMSB4X, ABI1, IGF2R, ANKRD50, LCP2, OAS2, C1orf21, TNFRSF1A, ATP11B, ZFAND2B, PLCB2, EFNB1, GRB2, PPP1R16B, SRI, RASGRP1, NCK2, LNPEP, SERINC3, MINK1, GRAP, TSPAN7, PEF1, TRAF7, TSG101, CD46, PLCG1, USP13, TLN2, SHC1, RASSF7, TSPAN5

Column: EMBJ-40-e105492-s007.xlsx-Neighbourhood_calculator-Unnamed_26; EMBJ-40-e105492-s007.xlsx-Neighbourhood_calculator-Unnamed_32
Caption: proteins with similar profiles, we then built a “neighbourhood network predictor” (NNP; see Table **EV1**)  Table EV1  Click here for additional data file
Genes (27): APBB1IP, LAIR1, JOSD1, THOC1, SIGIRR, TAOK2, ATP6V0A2, MVB12A, BROX, CD3G, ARHGAP12, STX12, RALBP1, ABI2, ITGB1BP1, CASKIN2, OSTF1, JTB, DOK1, ADD3, MAP2K3, STX16, VAMP7, WASF3, NCKAP1, CD99, RECK

Column: EMBJ-40-e105492-s007.xlsx-Neighbourhood_calculator-Unnamed_34; EMBJ-40-e105492-s007.xlsx-Neighbourhood_calculator-Unnamed_45
Caption: proteins with similar profiles, we then built a “neighbourhood network predictor” (NNP; see Table **EV1**)  Table EV1  Click here for additional data file
Genes (150): CD6, VPS28, SV2A, GALNT1, SH3KBP1, WASF3, M6PR, ANXA11, SLC35E1, NCOR2, LNPEP, PLSCR3, PPP2R2D, AEBP1, CD46, CLTC, PIK3CB, JOSD1, MAP4K4, CRKL, ATP6V0A2, PPP1R16B, ZFAND2B, PDCD6, TSG101, CD9, CLTA, THOC1, SERINC3, JTB, BROX, PLEKHB2, TSPAN7, IGF2R, VPS37B, DNAJC13, CLCN3, CD3G, PIK3R1, ABI1, APBB1IP, GRAP, SRRM1, RPS8, LAIR1, SELL, TM9SF3, EDC4, PDCD6IP, SLA, C1orf21, RHOH, TFRC, TMEM106B, ILDR2, RALBP1, RIF1, NEO1, LY9, ANKRD50, DOK1, VPS45, NCKAP1, CD99, PAIP1, CHMP2A, CRK, BANF1, GALNT2, RPS6, PEF1, TM9SF4, CASKIN2, CD2AP, DIP2A, SCAMP2, PI4K2A, SERINC5, IST1, DIP2B, PFN2, STX10, ITGB1BP1, STX6, TMEM165, OAS2, SCAMP1, TANC1, ABI2, LMBRD2, CD5, JAK2, SRI, GRAP2, SCAMP3, VAMP7, MITD1, THOC2, TMSB4X, EFNB1, VTI1A, NCK2, TMCO5A, RASGRP1, CLTB, ADD3, HVCN1, MVB12B, RASSF7, MINK1, HHIP, HP1BP3, TSPAN5, ULK3, CBL, STX16, TAOK2, TEC, SRSF2, TM9SF2, STX12, RECK, TNFRSF1A, DENND4C, PLCB2, EXOC6B, GLG1, USP13, OSTF1, MVB12A, ELP4, SIGIRR, ATP11B, ATP2C1, MAP2K3, PLCG1, PVR, TRAF7, CD247, SHC1, SDCBP, TRIO, LCP2, TLN2, CHMP1B, PNMA2, CAPN7, GRB2, UBASH3A, ARHGAP12

Column: EMBJ-40-e105492.nxml--Gene_names
Caption: Movement of the **2**  Proteins with strong modification of EV‐associated secretion (M score > 1) with high reproducibility (R > 0.9) upon HIV infection of Jurkat cells (top right quadrant of Fig 4C). Estimated FDR = 8%ABRALYREFATP6V0A1BROXBYSLCARM1CHUKCLASP2CPDEIF3GFAM129B = NIBAN2HSPA6/HSPA7MAD2L1MOV10MYBBP1ANEU3RBM14SERINC3SH3KBP1SPNTBC1D10CTMEM106BTUBA1TYK2UBE4BZZEF1
Genes (20): CD82, DIP2B, MOV10, SH3GL1, UBASH3A, C16orf54, SLA2, IGSF8, CLTC, RPS2, MVB12B, SPN, AEBP1, SLC38A2, SDCBP, GYPC, CBL, TNFAIP3, SNRPD1, CD53

Column: EMBJ-40-e105492.nxml--Gene_name
Genes (21): RBM14, ATP6V0A1, MAD2L1, ALYREF, CHUK, CPD, NEU3, CARM1, TBC1D10C, EIF3G, TUBA4A, ABR, BYSL, ZZEF1, TYK2, TMEM106B, BROX, MYBBP1A, UBE4B, SH3KBP1, CLASP2

Column: EMBJ-40-e105492-s005.xlsx-Calculator_-_do_not_modify-Nearest_Neighbours_A; EMBJ-40-e105492-s005.xlsx-Calculator_-_do_not_modify-Gene_list_for_lookup; EMBJ-40-e105492-s005.xlsx-Replicate_Analysis-Unnamed_1
Caption: to the HIV cluster. We constructed a nearest neighbour predictor tool as above (Table **EV2**)  Table EV2  Click here for additional data file
Genes (76): GLIPR2, MPP1, ITGB3, PECAM1, CD5, TAOK1, SELPLG, PRKAG1, VANGL1, MPZL1, PLEK, DDAH2, GNG2, DNAJC5, SLC39A14, RAB23, JAK1, RAP1A, LLGL1, HLA-A, VAMP5, NOTCH1, ABI1, LRRC57, CD1B, CD82, GRAP2, SLC44A1, ITGA5, GPSM3, GOLGA7, STXBP3, FAS, CXCR4, ITK, PIK3R2, KIRREL1, SLC7A1, AKT2, HLA-B, PTPRA, GNB2, PSEN1, CYFIP2, NOTCH2, ACSL4, HLA-G, EFR3A, NRAS, MVB12B, ICAM1, CD59, NCKAP1L, THY1, PACSIN2, STX4, GNAS, PPP2R5E, BTN2A1, NIBAN1, ADAM10, CSK, ANO6, WASF2, PLXNA1, TBC1D10A, CD2, CD47, CD81, RFTN1, ITGA4, LCK, SNAP23, SKAP1, FYB1, GNA13
